Source: Rummagene, which extracts columns of genes from supplementary tables. Genes are given as human symbols even where the study used another organism, and not in the table's order.

Genes (8): SELE, ASB17, ADAMTS20, ACOT7, TAS2R41, CXCR2, PRPS1L1, WDFY3
Column: fnmol-10-00083.nxml--Gene_name
Caption: from DAPPLE. The top SNPs associated with the prefrontal cortex are listed in Table **3**  Results of the expression quantitative trait locus (eQTL) analysis in eEQLAnalysis, top genesLINC00314CXCR2ASB17SELEACOT7PRPS1L1ZBF580TAS2R41ADAMTS20WDFY3

Genes (10): ITCH, FGFR2, CHMP4B, PIK3C2B, EIF2S2, SELL, EIF3I, UQCC1, SELE, FGF10
Column: fnmol-10-00083.nxml--Protein

Genes (8): EIF3I, ITCH, CHMP4B, FGFR2, EIF2S2, SELE, PIK3C2B, SELL
Column: fnmol-10-00083.nxml--Binding_protein_s

Paper: PMC5362635
